Paper: PMC6449840
Gene lists read by software from the paper's tables and supplementary files (Rummagene). Names were converted to human gene symbols, whatever the organism studied; row order is not kept.

Column: mmc2.xlsx-7_RNA_-_4d_vs_0d_overlap-Differentially_expressed_genes_in_NES_at_4d_vs_0d_FDR_0_01
Caption: NeuroD2 were upregulated in control cells 4 days after the induction of neuronal differentiation (**Table S1**)  Table S1. List of Transcriptomic and Proteomics Results, Related to Figures 4, 5, and S5In the table, a list of the complete set of results from RNA sequencing and proteomics analysis is shown
Genes (884): RAB11FIP5, PCSK9, ABLIM1, PRR5L, INA, ELAVL2, PVALB, PPM1F, FZD6, RAD54L, DOCK6, FST, UBE2D4, DESI2, TM4SF18, MANEAL, FAM184A, RIN3, NPTX2, MCC, KCNK5, MASP1, SYT17, DRP2, STX12, FBXL16, F13A1, ACSF2, SERPINH1, EIF3L, MME, PRDM1, STK10, TOX, PXN, ETS2, ABCD1, KLHDC8A, BACH2, FXYD6, GRAP, SYT7, INHBE, MCCC2, GREM2, EPB41L2, CA8, CHAC1, GPRC5C, PPFIBP1, B4GALT1, KCNJ2, TMEM109, SAMTOR, ANKRD52, C3orf38, GPSM3, MYLK, PALMD, EML3, VIPR2, NR6A1, LIN28B, ADAMTSL1, PRKCZ, PPP5C, ECE1, SPATA7, FURIN, CDC42EP3, OGDHL, XKR7, RGS5, APAF1, EIF1B, WASF3, EN2, H2AC6, DPF1, PLLP, EPHB4, MAP3K3, FLRT2, VSX2, ID4, STMN2, CARD10, RELN, TMEM200B, BCAR1, CRYBA1, SELENOI, GABRE, ZNF823, FLRT1, MCF2L, CLN8, CLIP3, GLRX, TRAM2, SYT4, COMMD7, TGFBR3, CHST2, LGI1, ANXA11, SRGAP3, MTTP, MYO1B, LYN, C1orf21, MPP1, PTGFRN, RPS6KL1, KLHL4, FAM117A, PHYHIPL, BEX1, MYO3A, TCAIM, MED28, NCAM1, SOX8, COL13A1, KHK, SORBS1, PNPLA3, DSC2, NT5DC3, PEAK1, MMP2, CD2AP, LRRN3, NFE2L2, DNM1, CUX2, CIB2, MIEN1, POU2F2, CADM2, DOCK9, SLC2A3, EFNB3, DIABLO, AKR1C1, MAPK4, GAS1, GPRIN3, TPD52, PRPH, SMIM14, BSN, ECSIT, MEGF11, PPP1R16B, VPS37B, SYP, INSYN1, ATP1A3, PCDHGC5, NREP, PYROXD2, CD93, KAZALD1, UBAP1, AGA, SLK, HUNK, NEBL, DEPDC1, TRIM69, TMEM121B, SRRM4, MAF, ZMAT4, RFX2, NCAN, TLR4, ROR2, COTL1, CDC42EP5, ZDHHC5, PNPLA2, EXTL2, COLGALT1, SPATA13, MTSS1, SLC6A6, DUSP5, RSPH4A, APBB1, NLGN4X, CMTM7, RALGPS1, PTPRG, SVOP, MAP2K1, SHISA3, PDE3A, DDHD1, DNAH9, GPM6A, NUDT11, TGFBR1, DDR2, DISC1, RARB, NEUROD1, SLC2A10, SPMIP4, INPP4B, FZD7, GDF15, APLN, RND1, CPNE2, HDAC5, AMPH, ARAP3, APOE, SNX25, IL11RA, ARSL, LPIN2, NPTXR, MAFG, NLRP1, DUSP10, YES1, AKAP6, MAP2K5, STUM, ABTB2, LIMS2, DDIT3, COL14A1, SRSF6, SULT1C4, ITPRID2, DCHS2, ADCYAP1R1, BTN2A1, CTSC, IMPDH1, CRISPLD1, NSG2, SIX4, SLC25A22, ITGA2, FAM222B, FAM131C, IRX5, SH3D19, HERPUD1, FOCAD, RUNDC3A, SEMA7A, CEBPB, RBMS1, GPRIN1, KHDRBS2, PCDH11X, NMT2, CARHSP1, FBN3, SLC41A1, FAM124A, ZNF48, RENBP, CHRDL1, ASIC4, GNAZ, SLC38A2, RTN3, NEFH, RGS14, KANK1, ST18, TSPAN11, INSM1, AMIGO1, SLC4A4, PKIA, ACBD7, CTXND1, IFI27L2, ADAM15, SESN2, BLVRA, RBMXL1, RASD1, LRIG3, EIF3E, ABCB1, PTP4A3, ATP6V0E2, CLVS1, PRDM8, SCD5, APLP2, RNF215, FSIP1, CACNA1B, C1QTNF6, ABAT, ZFPM2, EIF4EBP1, NEUROG2, SLC50A1, ACTL6B, TGFBR2, TRPV3, KCNS3, SFRP2, BEAN1, RHBDD3, ZNF432, SLC45A4, IRX3, PRMT6, USHBP1, TMEM47, SLC1A5, THY1, GLS, CALM2, PI15, TMEM35A, CDCA7L, GXYLT1, BMP7, DIXDC1, SPRED1, POU3F1, KIF26B, KIRREL1, ALKAL2, NKD1, DRD2, MLC1, LZTS1, SH2B3, FBXW2, NKD2, FRMD8, CXCR4, TTC21B, ENKUR, CSPG5, CGN, MAPT, CHST11, PARD6A, RND2, CALB2, GALNT16, PRR5, CDO1, ACOX2, ERMAP, SLC9A1, CNN3, FBN2, IFRD1, SCAMP5, FBXO3, RIN1, LIN28A, JCAD, CRBN, TNFRSF1A, PLAAT3, SCARB1, KCNC1, PLXNC1, STMN4, ZNF536, IRAK1BP1, MAZ, DDTL, PLEKHG4B, KCNK10, FRMD6, MAL2, PLSCR1, PUM3, COMMD6, RTN4RL2, DCLK1, IL27RA, ATRNL1, PHLDA1, ZNF641, HID1, MRC2, RBFOX2, PACSIN2, RBP1, ARPC1B, MEGF10, RABGGTB, NBAS, TMEM198, EBF3, DLL4, PDZD2, MKRN1, TMEM106C, DMD, PARP14, SEMA4F, RIMKLA, FMN2, ZFHX4, FSD1L, ITPR3, ASCL1, NUDT10, LEMD2, COL4A1, ZCCHC12, LPL, TUNAR, DOCK4, PRSS35, NADK2, SLC25A30, THSD4, CBFA2T2, TRIB3, PCSK6, PIM1, TTBK1, SPATA33, ST3GAL1, P2RX6, KLHL35, TRIM22, PCDH17, MBNL1, CARMIL3, CLEC18A, SLC26A6, SCUBE2, DCX, MAPK8IP1, BHLHE22, EVC2, ARID3B, CA2, TMEM150A, TCF7L1, NR3C2, BMF, NDRG2, CHODL, CCDC82, FAM229B, PLCXD1, GMFB, RPS7, KCTD10, TRAF2, GTPBP3, CHGA, ANKRD6, SMAGP, RTL8C, RNF5, LMO3, LAMP5, ARID3A, PDE2A, SCG3, ARHGAP31, ELAVL4, NOS3, RRAGD, ATAD3B, PLOD3, RORA, ARHGAP42, ONECUT2, SHD, MYLK2, CROT, COX7A2L, PTPRO, TACC1, SVEP1, SIPA1L3, SNX7, PLPP2, CHSY1, REM2, SPAST, UBE2Z, LMF1, RIMS4, SMDT1, SSBP4, EGLN3, HYOU1, LIX1, VXN, RAPGEF3, HS3ST1, H3-3A, EGFL7, KCNJ12, SPRY4, PAX6, TMEM255A, SNCAIP, CELF4, SAMD8, GRSF1, SH3GL2, WNT3A, ROBO2, TGFB2, CBS, STAT6, PPFIBP2, SYNM, CAMK2N1, ANOS1, PDE1A, PLS3, RTN1, C22orf15, SFMBT2, TES, DRAXIN, MPP2, ATAT1, PNRC1, DLL3, NEUROG1, MYCL, DGKZ, TMEM45A, TFPI, PIEZO1, HMOX1, KCNN1, LAMC1, TIPARP, COL9A2, STARD8, HMGXB3, AFF3, PPP1R17, GRM2, CLSTN3, CTNNA2, SQSTM1, ELK3, PAPLN, ADM2, MALT1, SORCS1, CFAP276, EBF4, CDC42EP1, C2CD2L, CUEDC1, S1PR3, OAF, SLC29A1, VCAN, ADAM19, OLFM2, TMEM132C, SCN3B, NPY2R, MAPK8IP2, EYA1, SERPINA5, SEZ6L2, CNPY1, ESRRA, LARGE1, LCP1, GNL3, PRTG, CTTN, FNDC5, AHNAK2, NPC2, IFITM2, LRRC4, ATCAY, GLIPR2, PEX11A, MTHFD1L, ERBB4, POLE4, PLCL1, IL17RC, PTBP2, CLIC1, MBNL3, CHRNA4, NETO2, WWTR1, COL26A1, MID1IP1, ANKS1B, NHSL2, CDKN2C, DAZAP2, TNS1, ABHD12, LANCL2, MORN2, SLC24A1, HES6, SH3TC1, INF2, LHX5, SGSH, PTX3, NRP1, CRB1, ENO3, CPLX2, DIRAS1, TMEM192, HACD2, IQGAP2, MYT1, H2BC21, ETNK2, MDGA1, UNKL, TSPAN13, MUC12, HES3, IFT52, SMPD3, TBC1D10C, ARHGAP6, NEUROD4, ASTN1, COL2A1, PTTG1IP, C18orf54, SCML4, GNB3, TENM4, FBLN1, PEAR1, PIPOX, P2RX3, TMEM201, FOXN4, POLR3G, NOP53, XYLT2, PDK3, IER5L, NRN1, NID1, CDH23, NR4A3, WWC1, PCDH12, AP3B2, GLYCTK, PAPPA, CHGB, HNMT, SHROOM1, PLEKHA7, DTD2, TRIM36, ECM1, TNFRSF10B, SARM1, PPP2R3C, CCND3, ARL3, PDGFRB, JAM2, TPPP, TBC1D4, RCC2, ITGA9, UXT, VEGFA, IRAK1, CNGA3, DTX2, MARCHF2, ETV1, ING4, CNTNAP3, TMEM145, P3H3, KCTD1, PBX3, SMUG1, GCC2, LRRC49, CC2D1B, CNTN2, NEU1, CDC25A, SLAIN1, TMEM119, ZNF627, MFGE8, OLFML3, SHANK2, EXOC3L2, ST8SIA3, MTFR1L, MFNG, PDIA4, NLGN4Y, ABCB4, DUSP1, PLCE1, ABCA4, ARK2N, RPS11, SRPX2, GRAMD1C, CDH20, RBM20, SCN3A, SVBP, NPPC, SHC3, CNIH2, TMEM229A, ATG9B, HACD1, PCBP4, APLNR, LRP4, GPR17, SKAP2, CRABP1, RUNX1T1, N4BP3, PDE7B, PDGFD, GLB1L2, SHC1, CDHR3, DDI2, REEP1, GTF2IRD2, PXDC1, SNAI1, FBXO32, EOGT, NID2, SH3BP1, MVD, GDAP1L1, LIN7A, TRIM24, VSTM2L, CA14, VTCN1, MAP2, CADPS, NCLN, PPP1R1A, TSPAN7, PDE1C, DENND6B, FAM167A, FBXO25, WNT7B, TAPBP, TRIM67, MMP15, CHRNA3, SLC1A2, NHLH1, RNF213, LHX4, MFSD8, YPEL1, EIF4E3, MAP6, PLCB2, CNKSR2, GKAP1, FOXJ1, ADGRG6, SLC3A2, CRYZL1, KIF5A, ZSCAN31, TPCN1, ABHD3, AMER2, RGS3, PUF60, NRROS, HGD, NHLH2, KANK2, ZNF367, NMNAT2, AMDHD2, PDE1B, PRNP, TMEM79, VEPH1, EPN2, TRIM62, TMEM120B, RBMS3, TENT4A, DPYSL3, PTRHD1, PAIP2B, RFLNA, LRRC55, IGFBP4, ADAMTS10, UBE2Q2, MLF1, MATCAP2, TUBA1A, MAP3K6, COL23A1, PPP1R21, RAB34, EGR3, TARS1, ECEL1, CEP15, MXRA7, RAB11FIP4, TMTC3, ALDOA, PLIN5, RAP1GAP2, PDK1, SLC71A2, GCNT1, SLC44A3, STAP2, COL6A2, ALPL, EEF1A1, AMPD2, RPS14, SLC2A1, TYSND1, TIE1, MTAP, TMC6, BEND5, NKAIN1, UNC5B, PLXDC2, LAMA1, CENPN, TMEM163, MINK1, FOS, EYA3, TSPAN33, MERTK, MLEC, AKNA, STON2, FLI1, TUBB4A, LPCAT4, ELAPOR2, BCL6, PLPP3, LAPTM5, C14orf132, RNF130

Column: mmc2.xlsx-7_RNA_-_4d_vs_0d_overlap-Unnamed_1
Genes (116): NTNG1, FGF12, MAP4K3, ATF3, HABP4, GNAI2, AK5, GREB1L, MTHFD2, WNT7A, KDR, CAPN9, PLAGL1, FILIP1, VCAM1, FAM181A, AJUBA, DISP3, DUSP8, CACNG8, ETV4, SCUBE1, NACAD, DTX4, RAB6B, KIF17, PODXL, OPTN, CDH7, NENF, LPAR1, TRIM8, VIM, PDZRN4, CNR1, FREM1, CCN1, PAX5, SH3PXD2A, TMSB10, COL5A3, SIRPA, ARL4C, PIP5K1B, TPPP3, NMU, CKB, FOSL2, JUN, CACNG4, VTN, TMT1A, ADAMTS12, BAALC, GBX2, PHACTR2, BCAR3, HHIP, THBS1, DAB1, GUCY1A2, FBLN2, ITGB5, LRATD2, MLLT3, DSEL, PLPPR3, ITGB8, CELF3, ETV5, CNTNAP3B, CP, DUSP4, TTYH1, ZCCHC7, BAIAP3, DUSP16, SEMA6B, WSCD1, GNAO1, TRPM3, PHLDB2, RHBDL3, OPCML, CCDC81, STRA6, RGMA, ITPRIP, CCN2, TRABD2A, NKAIN4, SPRY1, CTNND2, SPRY2, GDPD2, FHL1, DUSP6, TSPAN18, OLFML2B, FGFR2, PDLIM3, DUSP3, SLC7A8, ROBO3, PALM, DSE, ADGRG1, NDNF, TSPAN15, EPHB2, PLEKHB1, PIK3CB, KCNH8, PLA2G3, PALM3, TNFAIP1

Column: mmc2.xlsx-7_RNA_-_4d_vs_0d_overlap-Unnamed_2
Genes (157): WNT9A, RHOJ, HERC5, PPP1CB, BAIAP2, PALLD, GRK3, IGFBP2, EHD1, DIO3, VGLL3, LYPD1, CDH4, SMOC2, LYST, UPP1, GAP43, OGFRL1, S1PR1, COL3A1, ADAMTS15, GADD45B, ARID5B, FAT3, CD47, TIMP2, FLNC, CD82, AXL, CX3CL1, SGSM2, CAVIN1, AKAP12, ARHGEF16, FJX1, TLCD1, CLIP2, GALNT17, MAFK, CRB2, FREM2, PLEKHA6, TMEM158, SPTAN1, PDLIM7, TGFB1I1, GADD45G, PPP2R2B, PARP8, CRIP2, FLNA, FBLN5, HBEGF, SYT9, HMGA2, MCAM, NEFM, ADAMTS16, RTN4R, PTPRS, DLL1, SPARC, KIFC2, COL24A1, CDH11, SEMA3C, PDGFB, SLC35D1, DNMT3B, INTU, TMTC1, GPC1, AGPAT2, TAGLN, CCDC184, TNFRSF12A, GLIPR1, ENOX1, DAPK3, GPC4, SERPINE1, PSD, ANXA1, HELZ2, COL17A1, TOX2, PDZD4, SAMD4A, APC2, SNTB1, GSN, SHC2, L1CAM, PTN, TTC7A, ARVCF, DENND2A, MAPK11, COL5A1, MYH9, HSPB8, FILIP1L, FGFR3, DKK2, CALB1, MICAL1, ACKR3, CNTN6, SEL1L3, A2M, RFTN1, KLHL14, SYT11, IFFO2, MTSS2, GPC3, ANKRD1, PIP5KL1, PLEC, DACT1, LAMA5, AHNAK, AGRN, PRSS23, PFKP, DPP10, SH2D3C, ISYNA1, SUSD1, IRS1, CREB5, HES5, HCFC1R1, ACAP3, TFRC, CADM1, COL6A1, DBN1, PHLDA3, ATP1A2, KIFC3, BOK, PBXIP1, EZR, TENT5B, NFASC, MAMDC4, EBF1, CLU, NES, GNG4, DKK3, CELSR1, PDE9A, COL12A1, PDLIM1, THBS2
